Paper: PMC13569660
Gene lists read by software from the paper's tables and supplementary files (Rummagene). Names were converted to human gene symbols, whatever the organism studied; row order is not kept.

Column: ALL-81-3197-s002.docx-0-Unnamed_0; ALL-81-3197-s002.docx-0-Unnamed_1
Genes (51): ACKR2, ARHGAP40, B3GNT6, BMP8A, CA8, CDC42EP5, CDH26, CEACAM21, CEACAM5, CLCA1, CPA3, CSMD3, CSRNP3, CST1, DHX35, EPAS1, FAM177B, FBN2, FETUB, FLNC, GABBR2, GCSAML, GNE, GOLGA7B, IL33R, ISLR, KRT23, LGALS12, LRRC31, LRRC8D, MS4A2, NTRK1, NTRK2, P2RY14, PALM2AKAP2, PRSS33, PTCHD4, RASAL1, RIMS1, SCEL, SCNN1G, SERPINB10, SERPINB2, SIGLEC6, SIGLEC8, SLC18A2, SLC35D4, STEAP2, TPSAB1, VWF, ZNF667
